Source: Rummagene, which extracts columns of genes from supplementary tables. Genes are given as human symbols even where the study used another organism, and not in the table's order.

Genes (47): MMP11, SPP1, ITGB4, VCAM1, MMP7, CDH1, ITGB2, SELE, THBS1, ITGA8, COL16A1, COL11A1, ITGA7, COL1A1, PECAM1, MMP10, COL4A2, LAMB1, MMP12, TGFBI, SPARC, MMP15, SGCE, MMP13, ICAM1, VCAN, LAMA3, TIMP3, RPLP0, MMP14, CCN2, ITGA4, ITGA6, SELL, COL14A1, THBS3, MMP16, SELP, ITGB3, THBS2, CNTN1, LAMA1, NCAM1, LAMA2, MMP1, ITGA3, ITGAL
Column: mmc2.xlsx-Expression-Unnamed_1

Genes (42): CLEC3B, SPP1, MMP15, LAMA1, SPARC, SELE, LAMA3, LAMB1, LAMA2, ANOS1, MMP16, SELP, MMP3, ADAMTS13, COL12A1, MMP2, COL14A1, ADAMTS8, COL1A1, COL11A1, CCN2, MMP1, HAS1, ITGB5, ITGAL, TGFBI, FN1, ITGB2, ITGA4, ITGB3, MMP9, MMP7, MMP12, MMP14, ITGA1, THBS2, ITGA7, ITGAM, COL15A1, VCAN, CDH1, TIMP1
Column: mmc2.xlsx-Expression-Unnamed_6

Genes (45): MMP1, SELE, LAMB1, GAPDH, COL14A1, COL16A1, TIMP3, TGFBI, CLEC3B, MMP13, HAS1, ITGA3, VCAN, CCN2, LAMB3, ITGA6, RPLP0, MMP10, FN1, CDH1, COL7A1, ITGA7, SELP, MMP15, MMP11, ITGA8, NCAM1, ICAM1, ITGAL, ITGAM, PECAM1, THBS1, MMP9, THBS2, TIMP1, CTNNB1, ITGB2, THBS3, LAMA3, ITGB4, MMP8, CNTN1, ITGA4, COL4A2, LAMA2
Column: mmc2.xlsx-Expression-Unnamed_11

Genes (42): VTN, CCN2, MMP13, FN1, ITGA6, CDH1, ANOS1, ITGB2, MMP11, COL14A1, NCAM1, SELL, RPLP0, MMP8, ITGAL, MMP15, CLEC3B, ITGA7, MMP16, ICAM1, THBS2, SGCE, VCAN, COL16A1, HAS1, COL4A2, ITGA3, MMP9, ADAMTS8, SELE, COL6A2, ITGB4, ITGB3, THBS1, SELP, TIMP1, TIMP3, CNTN1, MMP7, ITGAM, LAMA2, LAMB1
Column: mmc2.xlsx-Expression-Unnamed_16

Genes (55): ITGB5, ITGB2, COL5A1, MMP7, LAMB3, NCAM1, ITGA8, LAMA1, TNC, COL1A1, ITGAL, ITGA2, LAMA2, LAMA3, MMP9, TIMP2, SELE, ADAMTS13, ITGAM, ITGA4, ANOS1, MMP13, COL12A1, FN1, MMP15, TIMP3, CDH1, MMP10, THBS1, VCAM1, CLEC3B, TGFBI, CCN2, COL4A2, ITGA7, MMP12, GAPDH, ITGA3, ADAMTS8, PECAM1, MMP11, COL15A1, TIMP1, LAMB1, MMP16, CTNND2, HAS1, MMP14, MMP1, COL11A1, SPARC, MMP2, SELP, SPG7, MMP3
Column: mmc2.xlsx-Expression-Unnamed_21

Genes (72): COL11A1, CDH1, MMP11, MMP16, CLEC3B, SPARC, ITGA4, MMP8, COL6A2, COL15A1, MMP14, ITGA8, MMP15, ITGA7, SGCE, THBS2, TIMP3, ITGA6, COL7A1, ITGA2, ITGB4, TIMP1, THBS3, LAMA1, THBS1, ITGA3, ADAMTS8, SPG7, MMP13, ANOS1, COL16A1, MMP7, LAMA2, CCN2, ICAM1, ITGB2, CTNNB1, ITGB5, SELL, ITGB3, VTN, ADAMTS13, HAS1, ADAMTS1, FN1, MMP12, COL1A1, COL12A1, MMP1, TIMP2, MMP10, SELE, PECAM1, LAMB1, VCAM1, ITGAM, SELP, NCAM1, TNC, CNTN1, ITGAL, LAMB3, COL5A1, COL4A2, CTNND2, LAMA3, VCAN, MMP9, TGFBI, ITGA1, SPP1, COL14A1
Column: mmc2.xlsx-GO_IDS-BMSCs_control

Paper: PMC11561491
